Gene lists read by software from the paper's tables and supplementary files (Rummagene). Names were converted to human gene symbols, whatever the organism studied; row order is not kept.

Genes (86): ACE, ACE2, ACTN4, AGT, AMBP, B2M, BMP7, CCL2, CCL5, CCN2, CD2AP, CDH1, CDH2, CDH3, COL3A1, COL4A1, COL5A2, CP, CRP, CXCL8, DES, EGF, ETS1, FABP1, FAT1, FGF23, FN1, HAVCR1, HGF, ICAM1, IFNG, IGF1, IL18, IL1A, IL1B, IL6, ILK, ITGA3, ITGB1, JAG1, JAG2, KRT18, LAMA5, LAMC2, LCN2, LEF1, MAPK14, MAPK8, MMP2, MMP9, NFKB1, NOTCH1, NOTCH2, NOTCH3, NOTCH4, NPHS1, NPHS2, PDGFB, PODXL, PODXL2, PPARG, RBP4, REN, S100A4, SERPINE1, SMAD1, SMAD2, SMAD3, SMAD4, SMAD7, SNAI1, SNAI2, SYNPO, TF, TGFB1, TIMP1, TIMP2, TJP1, TNF, TWIST1, UMOD, VCAM1, VEGFB, VEGFC, VIM, WT1
Column: pone.0034824.s004.doc-0-Symbol
Caption: Except for three genes, primers were designed to cover all transcripts of each gene. **Table S1**  Gene Table and Transcripts Detected by the Primers. (DOC)  Click here for additional data file

Paper: PMC3356359
